Gene lists read by software from the paper's tables and supplementary files (Rummagene). Names were converted to human gene symbols, whatever the organism studied; row order is not kept.

Genes (22): CD5L, PLG, SERPIND1, CLU, THBS1, IGK, FETUB, APOD, AMY2A, C8B, C6, CFI, TF, C8A, KNG1, PGLYRP2, SETD2, AHSG, PON1, ALB, APOA2, C8G
Column: Data_Sheet_4.xlsx-Table_S6_1-S6_7-Unnamed_24

Genes (14): CLU, ALB, HBB, C8G, APOB, APOH, PGLYRP2, TF, C4BPA, APOC2, F5, APOD, GSN, A2M
Column: Data_Sheet_4.xlsx-Table_S6_1-S6_7-Unnamed_31

Paper: PMC11366586
